Paper: PMC3396450
Source: Rummagene, which extracts columns of genes from supplementary tables. Genes are given as human symbols even where the study used another organism, and not in the table's order.

Column: annrheumdis-2011-200802.nxml--Unnamed_2
Caption: significant association (ptrend<0.0015) with one SNP, rs13017599 (REL), in the dataset as a whole (**table 1**)  Association statistics for susceptibility to psoriatic arthritis for the 44 successfully genotype SNPsGenePTPN22CD2IL6RRELAFF3STAT4CD28CTLA4PLCL2FAM107ARBPJIL2IL21ANKRD55C5orf30PRDM1TNFAIP3TAGAPCCR6CDK6IRF5BLKCCL21TRAF1/C5IL2RAPRKCQTRAF6KIF5ASH2B3PTNP2CD40UBASH3AIL2RB
Genes (31): PLCL2 IL2RB CTLA4 BLK STAT4 CCL21 RBPJ PRKCQ CCR6 AFF3 IL2RA TNFAIP3 CD2 CD28 IL2 CDK6 CD40 IRF5 UBASH3A IL6R ANKRD55 PRDM1 SH2B3 TAGAP IL21 FAM107A TRAF6 KIF5A REL PTPN22 MACIR
